Paper: PMC13703545
Source: Rummagene, which extracts columns of genes from supplementary tables. Genes are given as human symbols even where the study used another organism, and not in the table's order.

Column: v1.xml-Table_6-Group
Genes (6): C6orf47, GPANK1, MSH5, PRB3, CLIC1, BAG6
